Gene lists read by software from the paper's tables and supplementary files (Rummagene). Names were converted to human gene symbols, whatever the organism studied; row order is not kept.

Genes (2158): MCAM, CPEB1, ZKSCAN2, CACNB2, ST7, ANO5, NXF3, TYW3, PITRM1, CEP290, ZC3H6, HABP4, ZNF106, LRIG1, DIDO1, HECTD1, AP3M1, CD2BP2, TIMP3, BCLAF1, TOX2, TMIE, MEA1, PIK3CB, SCN3A, SLC2A9, UBR5, PDCD6IP, RAD51AP1, SKI, HMGB1, BMS1, SNUPN, EEF1B2, LRRC9, ABL1, ARHGAP5, C9, CSGALNACT2, EPG5, RNF17, VCPIP1, DSPP, CMTM6, NUP107, AKAP12, ACSL3, MCMDC2, MGME1, GGT1, VWF, EBNA1BP2, COMT, BTAF1, TAF1A, BSDC1, ENTPD6, HTATSF1, MGAT4C, FOCAD, VPS8, THOC1, REST, ARMH4, CNTLN, PPP1R1C, RGS22, RYR3, CDK16, RABL6, SYT17, ACAT1, PDZRN4, CPB1, EEIG1, PEG3, CCDC146, WASHC2C, GARS1, RNF114, SMC6, PAK1IP1, NCBP1, PRRC2C, APOBEC4, IKBIP, RBM17, DEPDC1, DDX59, PIEZO1, SLC24A1, IGSF22, BEX4, BAG4, RSRC2, GPC4, ZNF35, MYO18A, CLGN, PTMS, IMPG2, ZYG11A, FREM1, DDX54, ABRAXAS1, MMP13, DOCK1, HGD, UNC80, PZP, PHF6, BLM, KIAA1217, RNF25, MRTFB, CLSPN, GON4L, LRRC8C, SCLY, MAGEB1, SLC4A4, CPA4, THBS4, GCFC2, ELOA, COL19A1, DOCK10, RAB11FIP1, PLAAT5, RNF139, SFPQ, RFX7, POTEF, PPP2R5E, CEMIP, PIWIL2, ACO2, TTF2, EED, HSPA1L, CLK1, DNAH8, PDZD8, SYT16, DHRSX, RBM19, RPL5, ZC3H11A, PSMA3, ZZZ3, SLC25A15, PELI1, UBR1, CAMSAP1, ZSWIM2, PREX2, ZNF711, STX19, GSE1, ABR, APPL2, SEPTIN1, PLCB1, KIT, FBN3, RRN3, LRP1B, ESRRG, CPD, GOLGA4, SPINK5, DEUP1, SLC4A3, USP37, SEMA6D, TSN, TANC1, CERT1, ANKRD18A, ZNF527, CDCA8, RB1, PNN, DYNC1I2, VPS13A, CETN3, CYP19A1, CLNS1A, SMC2, BAG1, USO1, NOL9, ZSCAN30, MED13, TRIM10, DYNC2H1, GNPTAB, AKAP6, NEK10, PCLO, MECOM, ANP32B, SMARCA1, RAD50, UTP18, POTEI, GCNT4, XPO1, TNFRSF9, PPFIA1, CLEC4A, STXBP5, TRERF1, AMOTL1, SF3B2, ADAM17, PHIP, ANKRD12, GABRA3, PLCE1, TERF2IP, SF3B1, SEPTIN7, DNAAF1, ABCC2, STXBP4, SRSF4, HNRNPF, MLEC, GTPBP4, CNGA3, ADAM29, TAF3, COL28A1, POGZ, ZBTB33, TNIP1, CENPF, MARCKSL1, DRC11, MIS18BP1, CNOT12, PDE11A, PMS1, CMAS, PYROXD1, UGGT1, ARHGDIB, NCAPG2, MARK3, SF3B3, SON, IGSF11, FSD2, MFAP1, ZBTB18, PEAK1, ZNG1A, HSPD1, POLR1F, INO80, ARHGAP42, EXOC8, ZNF318, MAP9, ATRX, TMOD1, RAG1, HOXA4, NOM1, PARN, ZNF526, TYW1, ILF3, ENGASE, ITGB6, RSF1, FKTN, POTEC, BMP2K, WTAP, IBSP, GPALPP1, NAA16, EPC2, PCDH17, OTUD4, PTK2, SBDS, STRN, PPM1G, ADCY7, NEXMIF, HOXA7, TMEM237, DDX3X, CENPE, TBC1D23, SPATA7, GPATCH1, PPP1R2, SLC9C1, FANCD2, EXOC1, CPM, CHD2, CCDC63, ADNP2, KIF23, POTEE, TRIM23, MPHOSPH10, POTEG, LRRC19, LIMA1, F13A1, SNX33, GTSE1, FCHO2, CCT3, DHX8, GFPT1, NRDC, CAVIN4, FNDC3B, PKLR, MMS22L, FGF2, CALCR, CCDC141, EIF4G1, DENND5A, IPO8, AIF1L, NME9, SPOCK3, USP36, PRKAA2, LONP2, ERICH2, CCSAP, OPA1, C11orf58, ANO1, PSMD13, C1QTNF7, MICALL1, SYNM, RRP1B, FOXP2, TMEM131L, CCNH, EZR, ZBTB8A, TGFBRAP1, KRT83, NLRP6, N4BP2, ZC3H8, HAP1, CCDC93, UBTF, MYH6, UBLCP1, ATP10D, OSBP, TMPRSS15, CENPT, EPB41L2, GTF2IRD2B, PDCD10, LSM12, API5, CHD8, FERMT3, SCAF1, PRKACB, TNNT2, ASPM, WAPL, HCAR2, FASTKD1, NR1H2, CCDC149, DUSP4, RBM45, UHMK1, NFKBIL1, NEO1, AKAP9, NET1, SAMD15, CCDC43, CLPTM1L, HINT1, IQGAP3, GPATCH8, MCM10, PRKAR2B, STS, SLCO1A2, KIF3A, DPP10, RNF34, POLD1, C3orf52, AP2A2, MS4A1, LARP4B, NAE1, KCTD9, PPP3CB, HDGFL3, GRIN3A, HMGB3, CAMKV, HERC2, STX2, KIF20B, EXOSC9, MAP1B, EIF3C, INTS4, PES1, KDM3B, AGAP3, SULF1, CTNNA1, NAA15, JMJD1C, TPTE2, ATRIP, AKAP13, CD86, USP47, CCDC82, CALM2, TIGD7, BLTP1, RYR2, BPTF, SHANK1, MMP3, PTPRR, TBC1D31, DKC1, NPHP1, KIDINS220, LRRC37A, UBXN7, PDIA4, ARNT2, MADD, RBBP5, SULT1A1, PTPRZ1, U2SURP, VTCN1, TSLIG3C, STARD3, SV2A, N4BP1, PDZRN3, HMGB2, LMO7, NAPEPLD, BRD7, ATG2B, RCOR3, MYH8, CCSER1, FCRL3, SMARCC1, KMT2C, ERCC4, ZC3H15, NOLC1, AGBL3, IMPACT, AIDA, TIAL1, USP31, POLDIP3, MAGI1, LTBP1, SET, CFAP70, SETD1A, FBXO4, ZCCHC8, UBR3, PCGF5, LRRFIP2, PTPN12, BIRC6, FAM13B, AP1AR, MOV10L1, RNF6, RCN2, PELP1, VAV3, HSD17B4, CUZD1, SIN3A, DNAJB6, YME1L1, LPIN1, RNF38, ZBTB37, MAP4K3, SRRM2, SUMO4, MYH3, ERG, TDRD6, TNNI1, JADE1, RBM20, SLITRK5, CCDC117, RIMOC1, DSG1, ARID3B, PSD3, TIPIN, MSL1, RBM26, SCML2, HSPA9, LRP12, NBAS, PLA2G4A, TNKS2, NOP14, JMY, REV1, SLC9A8, CEP162, ABCA6, DCDC2, COL12A1, LYPLAL1, RALGAPA1, SRP14, NLRP9, LRRC37A3, IARS1, NUMB, SRCAP, NCOR2, ZNF614, DRICH1, CDK5RAP2, POLR3B, SGO2, TRDN, GRAMD1C, CDADC1, C1QB, TMC1, SDAD1, ADGRV1, MARCHF7, ZNF860, DPP4, SPG11, CYBB, SP100, VPS13C, ANKMY1, NLRP13, SPTA1, SPX, SPEF2, DDX46, RHOBTB3, ZFYVE16, ZFX, HUWE1, DENND4C, CHAC2, DNAH6, C7orf25, HERC3, FAM199X, HFM1, FAM47A, ELF1, IRAK4, MCTP1, PLEKHG1, SACK1G, ZNF518B, A2M, METTL18, KDM2A, WDR37, SRPK2, WDFY3, UHRF2, CPEB2, AGL, LMX1A, DEFB114, LEO1, ADD3, NIPBL, NUDT13, IWS1, NSD3, CPOX, GOPC, TIMELESS, GLRB, MAK16, INTU, SLC9A2, PDGFD, RHOBTB1, LRRC17, EDRF1, NF1, RBBP4, MEF2C, EIF1AX, IPO9, HNRNPUL2, OLFML2B, TOGARAM1, CLCN6, BCAN, SRSF12, MRM3, RAG2, GRWD1, SPARCL1, ACIN1, CERS4, DNAH11, MGA, MPV17, RBM44, CDH18, EYA4, ANK3, WAS, ANO2, CERS2, DST, GINS1, SLC26A2, OR1A2, LYST, USP14, IPO4, ZBTB1, GID4, CWC15, RBPJ, SLC25A32, C8orf76, TOX, SPAG1, LMOD3, ZNG1E, TRAK1, PNISR, BLTP2, PUM2, NUP88, NBPF6, CHSY3, PPIE, LIN28A, MACF1, ANLN, CLPX, UBN2, EN1, TAB2, HBS1L, ZC3H18, PALMD, GPAM, CRYL1, SANBR, ABCA1, IQCF2, NRG2, SYNE2, GABBR2, ATAD5, CSE1L, ATF3, SPAG5, MID2, FBXO9, BTF3, ADCY2, TAF7, DDX27, VTA1, ADD1, PIK3AP1, GAS2, PHTF1, YY1AP1, CHIT1, FGFR2, TMEM207, PLEKHA7, GNL3L, GABRP, BBS5, HDX, RCHY1, MYH1, PRIMPOL, NEUROD4, TTF1, WDR89, DMXL1, CHD4, CDH3, PUS7, ING5, FBXO32, SPDYA, SLC6A15, OR1A1, FEZ2, CNST, POLE3, EIF4G2, BNIP3L, CYFIP2, ETAA1, CD46, WASHC2A, BAZ1A, VBP1, CEP170B, ZCRB1, RAB12, OLA1, DCAF1, NAT10, DGKH, ARMC3, DRAP1, RSBN1, TRAPPC8, PMFBP1, PAFAH2, OGA, SLC22A3, DAAM1, ANKRD28, ANP32A, RASSF3, LARP1B, MAP3K20, STXBP3, CDC14A, MED1, RSPH1, AZI2, KDR, METAP2, MMADHC, SPAST, EOGT, PLK1, NEXN, KDM5D, ZNF598, MGST3, CDH2, ERCC6L, CWC27, MPP1, ITGA2B, IRF6, MPP4, NUB1, MMP1, SFSWAP, DOCK11, CES5A, MTDH, FIP1L1, PHRF1, TRIM52, PHF14, NLRP14, HMGN5, C20orf96, MPHOSPH6, PTPRD, WWP1, KAT6B, CEP43, ZC3H11C, TRIM63, MIER1, SPP2, TTLL7, COL6A3, SLC6A6, CARD11, DNAH9, GRK6, DIAPH3, ACTR3, MYLK4, KIN, URI1, KLC1, FBXO3, OR5D16, SBF2, ACAP2, PUS10, ZMYM5, CEP70, RP1L1, TMEM65, HEXD, TNNI3K, ZC3H12A, TTLL5, GDAP2, CMYA5, DNAAF9, C6, MRPL1, ERMN, DAB1, CFDP1, ARHGEF12, ABCA4, TAX1BP1, PPP1R9A, INCENP, DDX18, SRBD1, FGFR1, APC, CDCA7L, ADGRB3, NLN, CDH9, DPY19L1, TRUB1, RPL22L1, CKAP2, PRX, ZBED4, CREG2, CREB3L3, BRDT, ORC2, TBK1, STXBP5L, WDHD1, TAOK2, CDH19, TOP2B, CSRNP3, GPR50, HP1BP3, ANKRD35, CYTH4, PLCH1, SELENOH, TSPAN3, TRIM69, STIL, LATS1, GNL3, NAALAD2, BUB3, CSPP1, ITCH, SLAIN2, ZNF232, STK3, MAP4K4, KCNJ3, GRM5, PRDM2, GART, MEIS1, YBX1, UCHL5, NTRK2, HIBADH, PSMA1, PRKCZ, SERPINA10, CLEC16A, TRIM66, STOX1, CRACD, DNAH10, SLC5A4, SLC38A4, NEFM, PLEKHO1, HDAC2, STIM1, USP9X, RSBN1L, HADHB, NT5C2, SACS, DYNC1H1, NLGN3, CENPB, HAX1, SMARCA2, CPNE2, NSD1, SDK1, UNC13C, HSP90B1, LATS2, ZFP64, RET, STON2, RBM28, EBAG9, TNPO2, SSRP1, TBCK, CDC37L1, ACBD5, SCG3, SBNO1, ANK2, RNF182, PHAX, BUD23, CTPS1, CDCA2, SETD3, XPA, NARS2, ARHGAP32, WDR75, CCDC42, SLFN12, PPP1R36, CATSPERT, SMC5, WHAMM, SEM1, PMS2, NOVA1, AFTPH, ANKRD26, ZFHX4, ICMT, GDA, F3, POLK, CFAP54, TULP4, MIGA1, APAF1, ATP13A4, FAM133A, CCDC87, PAOX, FAM9B, CLIP2, FBH1, PIK3R1, LNP1, LCA5, TMPO, SQLE, EIF3CL, WASF1, ZFC3H1, BDP1, DRC4, CSDE1, IPCEF1, PTEN, GREB1L, TDRKH, SH3D19, SKA3, ZFHX2, CASK, NOAZFP, BRCA2, ST3GAL6, ETFB, POTEH, TGOLN2, CSMD3, DFFA, STK40, DMTF1, NBEA, ANKRD30A, ZNF200, MYO6, TRPC4, HIRA, NCBP3, CCDC83, PAM, BRD3, SULT2A1, ATP5PD, TTC17, CFTR, ARID1A, BRWD1, ZNF638, HORMAD1, TACO1, NUP85, ANAPC4, FBXO25, OTOL1, POMZP3, GKAP1, SRD5A3, CMPK1, RRP8, GLYR1, NUP210L, TRIM21, HACE1, FAM9A, UTRN, NOC3L, HOXC9, USP34, PLAAT4, EDIL3, PDC, TDRD12, TRAF7, ZHX2, XPC, GAPVD1, ALG5, GPAT3, CFAP43, SHCBP1L, PER3, KLHL3, ASPH, CFI, G3BP1, WIZ, CYP51A1, MAOA, FBXW7, PPME1, SPAG17, GBP7, FAIM, DOP1A, ANP32E, HEPHL1, CHRNA5, ZNG1B, HMBOX1, TPD52, KIF27, TMX2, CAPN7, BEST1, POSTN, SLC8A1, KPNA1, LAS1L, CACNA1S, SLC18A2, NPNT, SNX6, ARL2, WEE2, SESN1, SLC10A4, MDM2, FBXO38, SYTL4, PPP1R13B, PHACTR4, ZMYM4, UNC79, SMYD3, GTF2IRD2, DYRK4, CALM1, ARHGAP20, HDAC4, NLRP3, DENND1B, OTOF, ZNF521, SARNP, ZFHX3, GINM1, GLMN, STAM, TPH2, ZC3H14, TMEM117, PPIP5K2, BBX, C1orf35, POLR3GL, PHKA2, NDN, SLC38A2, DCBLD1, DCHS2, BZW1, ZFY, EMSY, REV3L, CD44, COQ3, MTOR, PPFIA2, L3MBTL4, MYO3A, CRYZL1, RABGAP1, WDR12, ABCG2, ZNF687, TOP2A, CWC22, MIA3, TNNI2, VCAN, TEX14, DOCK9, HIVEP1, SETDB1, SLC24A3, OMD, SCN4A, RIOK1, ATP11C, BAG5, NAP1L1, CPXCR1, SULT1A2, TTC3, KPNA4, MAT2B, IRAG2, ERBB3, UBE2Q2, RTTN, PRG4, MBD4, F5, LIN9, PPP6R3, MICAL1, SMARCA4, PSMC2, TRAK2, PARP8, CDV3, DDX24, PHF23, SKAP1, SLK, PALM2AKAP2, SLU7, ARK2N, LAMA3, ANKRD23, SLC71A1, SETDB2, KDM5A, SETX, MERTK, SLC25A2, FAM90A1, FAU, PPIP5K1, FAR1, EPC1, FAM171A1, USP40, PGRMC2, CC2D2A, MAP2K5, SULT1A4, MITF, HIPK2, KAT2B, F8, CD226, FAM177A1, PCNP, MARCHF5, TRPM1, DOCK5, WASL, PDIA5, C16orf89, MATR3, PRLR, CACNA1D, VLDLR, PDCL2, RP1, NOS1AP, TPRN, EZH2, GNPNAT1, BRD9, RETREG1, CHRNA6, ZRANB2, PIK3C2A, CFAP36, TECPR2, INTS14, PDE3B, DDX10, TTC8, ADAMTS8, PCNX1, MYH15, TMX1, SVEP1, RPL18A, PRXL2A, SYCP3, UBA2, MYRIP, TCEAL3, SRRM1, SALL1, RANBP2, FILIP1L, BBS12, IQSEC2, COPA, KIFAP3, KIAA1143, AKAP7, TTLL4, RRP15, DDX25, DBT, ASPN, LPAR3, MAGI3, ZBTB7C, TOR1AIP1, YIPF1, TMPRSS4, SYT14, ZBTB9, NUP98, ABCA5, AGPS, RAD21, IFIH1, PTAR1, WDR70, WDR64, ERP44, APPL1, SGIP1, PAWR, EIF3J, DMD, UPF1, PDE2A, DSC1, SCAF11, DYNC2I1, CENPI, ITGA11, SKAP2, PDZD2, CCDC91, EIF2AK3, MORC3, DOCK4, DNMT1, DOCK7, UGGT2, PHF13, PTPRB, UBXN8, DHX9, AK9, NRBP1, TP53INP1, GPATCH11, IFT81, GNL2, TIAM2, RBMX2, LBHD1, EFCAB5, PSMD14, CCDC174, TEX11, TNFAIP2, SMCHD1, U2AF2, SLBP, CDK11A, THSD4, SCN11A, SNRK, HERPUD1, TSLIG1, ACTR3B, MYH2, WNK1, PKHD1L1, NLRC5, APBB1, NCAPH, FAM135B, LAMA2, HSP90AB1, GCC2, TRIM55, SUCO, DNAJC14, FRMD7, SLC2A13, SERINC3, ITM2B, ARID4B, ANKS1B, RUBCNL, TAF2, RPL4, ACACB, CBL, TJP1, CSTF3, IBTK, CHD6, GIGYF2, FAM184B, KNL1, RAB3GAP2, HECTD2, RERG, AGAP4, TFIP11, PPM1A, SLC4A8, HEATR3, SORBS1, GRM3, IL1RAP, MTFR1, STARD10, UPF2, EIF4E3, GNPAT, LIPH, CTNND2, CCDC116, SCAPER, MRPS5, BRWD3, DMGDH, EIF4B, SLF1, C14orf39, SEC11C, RBM39, BAZ2B, HCN2, TAF9B, FLNC, SAP130, MCPH1, CCDC144A, EPRS1, MGST1, ODAD2, NEK1, NLRC4, ACSM6, CATSPERE, CD101, EXOC6B, EIF3D, NUFIP1, UBE2V2, IFT46, RNF128, HMGCR, COPB2, PRP4K, DNAJC28, PTCD3, SELENOS, TFRC, GOLGA5, GADL1, TEC, TRIM59, ANTXR1, SEC23IP, NUCLEOLIN, CRBN, MIER3, DDX39A, DHRS7B, VPS13B, SCMH1, WRN, BCAS3, PPIB, TONSL, PPP1R12A, CHD9, TIMM44, RPL26, SUPT6H, GMPS, STYXL1, DNTTIP2, LMBRD1, TCOF1, CENPU, BACH1, PATJ, DNAH5, SHTN1, IRAK3, THEMIS2, DPYD, MRAS, SEC23A, HARS2, FBN1, TMEM115, SPECC1L, ARL6IP4, ADGB, PCSK5, PRIM1, CIBAR1, SCN9A, PPP1R1B, RBBP6, SLC9A6, CREB3, PPP4R3A, PRPF40A, GTF2F1, MYLK, RNF20, RBM33, TSR2, TNKS, EIF5, PPA1, PURA, ZNF701, CFAP210, ASXL1, EAF2, GLT8D1, ACTR3C, NALF2, ATP9B, GEMIN2, SAMD1, NOTCH2, DCUN1D5, PASD1, SPP1, BLTP3B, GBE1, WDR36, JARID2, ZC3H11B, HNRNPU, ZC3H11D, DNAI3, STX17, BICRAL, GLUD2, KBTBD6, USP4, SNX4, DLK1, RNF111, INHBA, RC3H1, NID1, VPS51, FAM193A, DHX57, ATP23, UBE2Q1, PARD3, MRE11, DLG1, IQGAP1, FBXO30, SMDT1, SENP3, TAF11, AHNAK, CLASP2, CETN2, MYH13, FAT4, POTED, STARD8, FERMT1, EHHADH, SART3, BRCA1, GTF2A1, ZBTB21, MAPK6, TTC28, RIF1, PCDHGA2, HRC, SLC1A7, ZMYND15, TNRC18, FRYL, AHI1, CLEC4C, MORC1, ZNF45, ACO1, EYA1, LDHAL6A, IP6K2, ERBB4, AHCTF1, PRPF38B, RBM27, SLC5A3, ISCA1, SUPT5H, POFUT2, S100PBP, LRBA, ABCA10, HAUS3, ANKHD1, TMX4, TTC14, FGD6, ZNF451, AVL9, CNKSR2, DDX21, ZNF365, C1QTNF3, PIKFYVE, USP9Y, SCN7A, TRIP12, AGGF1, USP33, PANX1, YIPF4, PDS5B, PNMA8A, POLA1, OSBP2, RPE65, PHF3, OLAH, NUGGC, GON7, POTEA, DIS3L, SWT1, IFT38, OSMR, PPP1R15A, NSUN5, HECW2, CHUK, BAIAP2L1, PTCH1, WDR3, RRP1, CDK14, EIF2S2, GLS, GLRX3, FOXP1, CHORDC1, HCFC2, CAPS2, C5orf22, CTR9, TNNT3, LMBR1L, EIF1AY, DCAF17, PCM1, NOL11, FERMT2, NCR2, PHF20L1, TTC23, HCRTR2, RPS3A, NBPF3, ATM, CLIP1, ANKRD17, FAM76A, SCG2, PCNX4, A1CF, SCIN, MPHOSPH9, RPIA, CEP152, RBM43, LTN1, TNMD, AKAP11, ARHGEF26, STRIP1, FKBP15, ENTPD4, CNTRL, NEMF, SECISBP2L, RANBP1, CHMP5, ZBTB40, GAST, MORC4, ANK1, ADAM22, EIF3M, DR1, SGMS2, PLCL1, CYLD, IPO5, AGAP6, KDM1B, HMHB1, VIRMA, TPR, SHANK2, PDAP1, PSMD1, LOXHD1, CHD3, TRIM37, MED4, MARK2, PRF1, STAG1, LRRC43, PRMT3, HSP90AA1, ATF7IP, DENND4A, RFC1, ANKRD62, KIF2A, PPIL4, AGAP9, GLUD1, RBM25, ZNF423, ZNF215, PLOD2, HYDIN, MYBPC2, UQCRB, SVIL, TUBGCP4, IFT88, ALDH18A1, ZSCAN29, PAXBP1, MCM3AP, CWF19L2, SENP6, EPB41L5, ADARB1, FGFR3, LRRK1, EME1, APOBEC1, ZRANB1, HRH3, KIAA0319L, ENPP4, DEK, SHROOM4, BUB1B, EHMT2, LIMCH1, SLC9B2, ADHFE1, SOCS5, USP24, RWDD1, BAZ1B, ITGAV, NBPF4, RIPK1, ARMCX3, CCNT2, HMMR, ZNF839, SHPRH, REDIC1, UBR4, RPL7, ITPR2, NFU1, HIVEP2, STK11, TRIM51, DBR1, CCNB2, IPO7, GOLM2, CCDC136, KMT2D, TAF1L, NCOA7, KIAA1586, EHBP1, WDR35, ZHX1, DPP8, FNBP4, UBA6, AFF2, SYNE1, NUDT21, SMC3, CABYR, ANKAR, CARS2, CFHR5, DACT2, MYH10, ZNF280A, MYH7, PAK3, ATP8A1, PPP1R3A, DAB2IP, ABCE1, SYT6, DMXL2, XPOT, RRP12, FBN2, EFR3A, NCOA6, DRC9, UACA, CYP3A43, POP4, CACNA1B, SEPTIN2, TSPYL2, PTPN23, ABCB11, TEKT3, RAD1, CCDC47, NRK, ERCC3, DNAJC2, CASC3, ARIH2, PBK, BOD1L1, AXDND1, NFRKB, GSDMC, HEATR5A, RNF31, PCDH15, PHKB, SERPINB2, DYNLT1, RNF19B, AKAP10, GALNT16, ARMC9, GPRASP3, DHX29, RPS6KA2, PI4K2B, RAPGEF2, SPIRE1, ANKRD40, MAP3K1, IL4I1, RAB43, HBP1, PDIA3, SLC4A7, METTL15, PARD3B, TXNDC16, TANGO6, CBLB, PRSS35, RTCA, SCIMP, CUL5, STX1A, INPP5F, CPLX4, PADI3, GPR149, LMBR1, GK5, ALG13, MTREX, SLMAP, FAP, KPNA5, ODF2L, ORC1, UBE3A, ABCA8, PAK1, SSR1, CCDC38, MXRA5, FANCM, R3HCC1L, STAG2, ALKBH8, NTN4, ZBTB14, DSG4, PLEKHA5, IPO11, WBP11, BCL2L15, SUPT16H, GPC5, CHD5, CASP4, DSE, CES2, AIMP1, DPPA2, TTN, ZMYM2, IL18R1, MMP10, MAP3K19, RIOK3, TAF7L, C8orf34, PREPL, ZMYND8, WWC2, INTS7, HSDL2, CCT2, CAND1, LDHAL6B, RAP1B, GOLGA8R, TM9SF2, SSX2IP, C1orf174, TNIK, EIF3H, CNOT10, SLC35B1, DROSHA, TNPO1, RELCH, MAP3K5, ESF1, BEND3, SYCP2L, BEND5, CCAR1, MDC1, IQSEC1, TRMT44, ATAD2B, JRKL, PSPC1, SV2C, RAPGEF6, PTPRO, NID2, HEATR1, ADCY10, EEF2K, EPB41L4B, CREBRF, HNRNPCL1, TTLL11, EIF2B5, EIF5B, SLC7A11, MYCN, LTV1, GPN1, PSMD3, HNRNPC, KIF5B, CFAP61, DARS1, APOA4, CDC42BPA, LACTB, LRRK2, KTN1, OLFML1, SF3A1, TFPI, SNX25, USP28, ATG7, FAS, ARID4A, FREM2, LNPEP, HMGXB4, HSPA4, ASCC1, SERPINB11, KIAA0586, AFM, DICER1, CNTN3, JAK1, SLC39A11, DDX3Y, ERCC6L2, DCLRE1A, ZNF428, CARMIL1, XRN1, MYSM1, INO80D, USP8, EFCAB10, BRD8, JMJD6, PAK2, CFAP65, ZCCHC7, ATP6V1H, PTPN13, COL11A1, KIAA0232, TTC36, TRIO, FNDC3A, PDE3A, TRMU, MX2, CFAP91, TSR1, TRMT10B, PTK7, NBN, VWA5B1, LRRC23, CDON, ZBTB44, CHD1, PBXIP1, CFAP251, LAT2, MYOF, MON2, RANBP6, UBE4B, UBE2R2, CIAO1, ZNG1C, SEC63, SYT2, DHX15, ARL6IP6, PROM1, MESD, KIF6, AGTPBP1, TUT7, SMOC2, ELP4, PBRM1, BNC2, DDX11, REPS1, ADAM20, AHDC1, ANAPC15, NMT2, NCOA3, LGR4, AFG3L2, SORL1, YTHDC1, CASQ2, OSGIN2, STRBP, CADPS2, AGAP5, SNX10, SOS1, CIT, PTPRC, CASQ1, ROBO2, TAF1, NSRP1, NPM1, OR56A3, CD300LF, ARHGAP11A, UBN1, PKP4, FRG1, APP, NSUN7, BCL2L14, MEMO1, CYC1, MYCBP2, CFAP52, PCDHGA1, RBM12B, EIF3A, HLTF, SLC5A1, GABPB1, PDK3, CEBPZ, GPC3, DZIP3, DZIP1, CRNKL1, ATF7, MKI67, WNK3, ARHGAP24, TGDS, EFTUD2, FAM174B, AK6, MAP2, QSER1, NADK2, NOP58, FAM149A, ATG4C, ZNF471, RHOJ, GNAI1, KANSL3, GLB1, POLR2B, POLQ, SPTY2D1, AKAP3, LVRN, MOCS2, PKM, FTSJ3, DBF4, CASP8AP2, XRCC5, TPM2, SYCP2, LRRIQ1, PIP5K1C, DCLRE1C, FAHD2B, SMYD2, ZNF654, SMARCA5, KAT6A, CPLANE1, ATAD2, ANKRD45, RSPH4A, APBB2, TET3, TREH, BTF3L4, BEST3, POPDC1, ZGRF1, G3BP2, KRI1, GABRG1, NFE2L3, SMAD1, FAM3C, ATG3, ANKRD30B, MPDZ, MYH9, KDM3A, CDH7, PRAM1, SPEN, SNX13, ZNF568, NPHP3, SAP30BP, ZNF555, MED24, BUB1, SP3, INTS8, CASP6, TRIM6, NHSL1, POLR1G, PRKCB, CACNA1E, EXO1, DCUN1D4, AMER1, ARHGAP31, PALB2, HERC1, GFM2, PSIP1
Column: gb-2011-12-1-r3-S7.XLS-GWW4-ENSG
Caption: list of these yeast and human genes is provided in Additional files 6 and **7**  Additional file 7Human CDSs with GWW repeats of various lengths representing predicted ZNF9 targets  Click here for file

Genes (213): ARMH4, CCDC117, DDX10, NUCLEOLIN, SLC4A7, UBR4, FERMT2, WAPL, WDHD1, DMXL1, ZMYM2, RBM33, SECISBP2L, LONP2, CERT1, BAZ2B, DKC1, ARMC9, IFT46, UPF2, CALM2, CDH9, GON4L, ANKRD12, CHD1, PPP4R3A, RBM45, PEG3, GNPNAT1, HSP90AA1, PPP1R12A, MPHOSPH6, BTF3, ERCC3, ATAD2, GPATCH11, POLR1G, METAP2, CWC27, IMPACT, ERMN, TNNT2, POLA1, ZC3H6, BMS1, RABL6, CDCA7L, NEMF, EIF5B, TSLIG3C, MYCN, REV3L, ACTR3, HERC1, KAT6A, RAG2, YIPF4, MGA, SLC4A4, ACTR3C, PAK3, EFTUD2, PAK1, ITM2B, NFU1, URI1, LNP1, DCAF1, HRC, LMOD3, SPDYA, MAPK6, HMHB1, ZC3H11B, TAF7L, FRMD7, CACNA1D, EIF5, ETAA1, NEXN, DNAJC28, TMIE, NAP1L1, KAT6B, UTP18, DBR1, PRKAR2B, PPM1G, AFTPH, PSIP1, WASHC2A, ABCA10, DDX27, TPR, PPP1R2, ZFY, SRPK2, ZNF711, TANGO6, CAND1, PLCB1, BNIP3L, ANP32E, ACTR3B, SGO2, ZNF526, SBNO1, VPS13A, STRN, SEC63, AKAP11, SET, RYR3, SLC4A8, NIPBL, WASHC2C, DRICH1, SUPT6H, TRIM55, EPB41L5, CASQ2, MAK16, LRP12, HNRNPU, PBK, DR1, USO1, ARID4B, HMGB2, RCOR3, ANP32B, FRYL, UNC80, PHACTR4, DSPP, ABRAXAS1, SFSWAP, CALM1, TECPR2, CCDC82, ERBB3, CBL, CHD8, EXOC1, NAA16, ACIN1, DNAJB6, RBM25, DDX25, ZC3H11A, TRDN, ERICH2, ABCA4, WAS, UBLCP1, FIP1L1, SCLY, NPM1, RBM28, RBM27, ASPH, SPP1, SAMD1, DENND1B, YTHDC1, ZBTB33, ASPN, PBXIP1, BEND3, RBM26, SPOCK3, ANKRD26, ANKRD40, PARD3, FAM177A1, CRYZL1, A1CF, NUP98, PDC, DEPDC1, ATG3, NRDC, HIVEP2, DBT, FGFR1, TNPO1, PRDM2, MECOM, PBRM1, UHMK1, SETX, SV2C, GNL3, CLSPN, IPO9, HMGB1, HSP90B1, GTF2A1, WASL, VIRMA, ZMYM5, OTOF, MORC3, FCRL3, TOP2B, MLEC, WRN, MYH10, RNF34, TERF2IP, SIN3A, ZC3H11C, LAS1L
Column: gb-2011-12-1-r3-S7.XLS-GWW6-ENSG

Genes (45): NAP1L1, GTF2A1, VPS13A, HIVEP2, HRC, TMIE, USO1, DDX10, ANKRD40, URI1, ASPN, PRDM2, SET, ARMC9, ZMYM5, YTHDC1, LAS1L, ANP32B, CASQ2, ARMH4, ZC3H11C, RBM33, SAMD1, LONP2, STRN, DCAF1, ATAD2, UBLCP1, LMOD3, SFSWAP, WASL, TRIM55, DRICH1, NPM1, ARID4B, ZC3H11B, KAT6B, NUCLEOLIN, ZC3H11A, UBR4, HMGB1, BAZ2B, TOP2B, TPR, NRDC
Column: gb-2011-12-1-r3-S7.XLS-GWW8-ENSG

Paper: PMC3091301
